Paper: PMC6486474
Gene lists read by software from the paper's tables and supplementary files (Rummagene). Names were converted to human gene symbols, whatever the organism studied; row order is not kept.

Column: giz045_supplemental_file.docx-9-Unnamed_0
Caption: features. Further details on how the 3-stage method was implemented are provided in the **Supplementary methods**  Click here for additional data file
Genes (5): KIF13B, LRIG1, LRRN4, MARCHF9, TCEAL8
